Paper: PMC6533537
Gene lists read by software from the paper's tables and supplementary files (Rummagene). Names were converted to human gene symbols, whatever the organism studied; row order is not kept.

Column: v1.xml-TABLE_3-Unnamed_0
Genes (26): AIRIM ACTR1A PCDHGB3 C1GALT1C1 PAXX TLCD3B BEST3 MACIR SCGN FRA10AC1 PTP4A2 ACADS EID3 ABCA5 CDH20 PACC1 ARMCX3 FGD6 FLRT2 HFM1 PCSK1 CUZD1 CHCHD7 BST1 TMEM132D FMR1NB
